Paper: PMC5522036
Source: Rummagene, which extracts columns of genes from supplementary tables. Genes are given as human symbols even where the study used another organism, and not in the table's order.

Column: oncotarget-08-41890.nxml--Hypomethylated_genes; oncotarget-08-41890.nxml--Unnamed_1
Caption: genes extracted from this analysis and ranked by statistical significance are reported in Table **2**  Top 10 ranked hypomethylated or hypermethylated genes in HCC tumor tissue obtained after prioritization of all differentially methylated probesEnsemble_IDENSG00000140443ENSG00000019991ENSG00000196735ENSG00000105851ENSG00000109339ENSG00000128052ENSG00000077782ENSG00000167083ENSG00000101333ENSG00000078295
Genes (10): KDR HGF HLA-DQA1 ADCY2 FGFR1 PLCB4 IGF1R MAPK10 PIK3CG GNGT2
